Gene lists read by software from the paper's tables and supplementary files (Rummagene). Names were converted to human gene symbols, whatever the organism studied; row order is not kept.

Genes (27): CCL13, CCL19, CCL20, CCL23, CCL28, CCL4, CCL8, CD274, CD5, CD6, CRP, CST5, CXCL10, CXCL6, CXCL9, DNER, FGF19, IFNG, IL10RB, IL22RA1, IL6, LIF, NRTN, SULT1A1, TNF, TNFSF12, TSLP
Column: 41598_2024_84118_MOESM1_ESM.xlsx-Table_S3-Unnamed_1

Paper: PMC12098824
